Gene lists read by software from the paper's tables and supplementary files (Rummagene). Names were converted to human gene symbols, whatever the organism studied; row order is not kept.

Genes (10): ATP5PF, F10, F11, F12, F2, F3, F5, F7, F8, F9
Column: pharmaceutics-14-01300.nxml--Formulation_Code
Caption: at four different concentration ranges (2%, 3%, 4%, 5%). The results are shown in **Table 1**  Effect of stabilizer on the particle size and stability of AMH-NCsSize (nm)F1F2F3F4F5F6F7F8F9F10F11F12

Paper: PMC9245605
